Paper: PMC11049291
Gene lists read by software from the paper's tables and supplementary files (Rummagene). Names were converted to human gene symbols, whatever the organism studied; row order is not kept.

Column: diagnostics-14-00819.nxml-Table_3-Target
Genes (8): CD70, ERBB2, MET, CD276, HLA-G, ALPP, KLRK1, MUC1
